Gene lists read by software from the paper's tables and supplementary files (Rummagene). Names were converted to human gene symbols, whatever the organism studied; row order is not kept.

Genes (2485): AAMP, ABCA1, ABCA7, ABCB11, ABCB5, ABCC4, ABCG2, ABHD16A, ABHD16B, ABHD8, ABI3, ABL2, ABO, ACACA, ACAD10, ACAD9, ACHE, ACKR5, ACOXL, ACSL6, ACTA2, ACTC1, ACTL7A, ACTL9, ACTN1, ACTN3, ACTR1A, ACTRT2, ADA, ADAD1, ADAM15, ADAM28, ADAM29, ADAM30, ADAMTS10, ADAMTS14, ADAMTS16, ADAMTS7, ADAMTS9, ADAR, ADARB2, ADCY3, ADCY5, ADCY9, ADGB, ADGRB3, ADGRD1, ADGRL4, ADH1A, ADH1B, ADH1C, ADH4, ADH5, ADH6, ADH7, ADO, ADRA1B, ADRA1D, ADRM1, ADTRP, AFF1, AFF3, AFG1L, AFM, AFP, AGAP1, AGAP2, AGBL1, AGER, AGMO, AGPAT1, AHI1, AIF1, AIRE, AJAP1, AK3, AK8, AKAP12, AKAP6, AKAP7, ALAS1, ALB, ALDH2, ALDH7A1, ALDH9A1, ALKAL2, ALPK1, ALPK2, ALPK3, AMIGO3, ANAPC4, ANK1, ANK3, ANKFN1, ANKLE1, ANKRD11, ANKRD12, ANKRD16, ANKRD17, ANKRD27, ANKRD50, ANKRD55, ANKS1A, ANO2, ANO3, ANO5, ANO6, ANO7, ANP32A, ANP32B, ANTXR2, ANXA3, ANXA5, ANXA6, ANXA9, AOPEP, AP3S2, AP5B1, APEH, APLF, APOA1, APOA4, APOA5, APOB, APOBEC3A, APOBEC4, APOC1, APOC3, APOE, APOL1, APOL2, APOL4, APOM, AQP1, AQP12B, AQP4, ARAP1, ARAP3, ARF5, ARFRP1, ARG1, ARHGAP20, ARHGAP23, ARHGAP27, ARHGAP31, ARHGAP42, ARHGAP45, ARHGEF10, ARHGEF37, ARHGEF5, ARID1B, ARID5B, ARL11, ARL14, ARL15, ARL3, ARL8B, ARMC2, ARMS2, ARNT, ARNT2, ARRDC4, ARSB, AS3MT, ASAH1, ASAP1, ASB3, ASCL2, ASIC2, ASIP, ASTN2, ASZ1, ATE1, ATF6B, ATF7, ATG16L1, ATG4B, ATG5, ATM, ATP2B1, ATP2C2, ATP5MC1, ATP6V1A, ATP9B, ATXN1, ATXN2, ATXN7L1, AUTS2, B3GLCT, B3GNT2, B4GALNT2, B4GALT6, BABAM1, BACH1, BACH2, BAG3, BAG6, BAK1, BANK1, BAP1, BARD1, BARX2, BATF, BBS1, BCAP29, BCDIN3D, BCL10, BCL11A, BCL2, BCL2L11, BCL3, BDNF, BEGAIN, BET1L, BHLHE40, BICC1, BIK, BIN1, BIRC2, BIRC3, BLK, BLTP1, BLTP3A, BMP2, BMP3, BMP4, BNC2, BOC, BOD1, BOK, BOLL, BORCS7, BPIFA2, BPIFA3, BPIFB4, BPTF, BRAP, BRCA2, BRD1, BRD2, BRINP1, BRINP2, BRINP3, BRMS1, BSN, BSND, BST1, BTBD16, BTBD9, BTD, BTG4, BTN2A2, BTN3A1, BTN3A2, BTNL2, BUD13, C10orf88, C10orf95, C11orf71, C11orf86, C12orf43, C14orf119, C14orf39, C17orf67, C17orf78, C19orf12, C1D, C1QTNF6, C1QTNF9B, C1orf141, C1orf174, C1orf53, C1orf94, C2, C2CD4A, C2CD4B, C2orf15, C3, C4A, C4B, C5, C6orf120, C6orf15, C9orf72, CA11, CA8, CABIN1, CABLES2, CACNA1C, CACNA1D, CACNA2D1, CACNB2, CACNB3, CADM2, CALCOCO1, CALCRL, CALML4, CALN1, CAMK1D, CAMK1G, CAMK2B, CAMSAP2, CAPSL, CARD11, CARD9, CASP10, CASP7, CASP8, CAST, CASZ1, CAV1, CAV2, CAVIN1, CBLB, CBLN2, CBLN4, CBX6, CBX7, CCDC170, CCDC68, CCDC71L, CCDC77, CCDC80, CCDC87, CCDC88B, CCDC88C, CCDC91, CCHCR1, CCL1, CCL11, CCL13, CCL2, CCL21, CCL7, CCL8, CCN4, CCND1, CCND2, CCNE1, CCNH, CCNY, CCR1, CCR2, CCR3, CCR4, CCR5, CCR6, CCR7, CCR9, CCRL2, CCS, CD19, CD200R1L, CD226, CD244, CD247, CD248, CD28, CD2AP, CD33, CD34, CD38, CD40, CD44, CD46, CD5, CD58, CD6, CD69, CD80, CD83, CD86, CDC123, CDC25B, CDC37, CDC5L, CDCA7, CDH1, CDH10, CDH12, CDH13, CDH22, CDH23, CDH3, CDH4, CDH9, CDK10, CDK2, CDK6, CDKAL1, CDKN1B, CDKN2A, CDKN2AIP, CDKN2B, CDYL2, CEACAM16, CEACAM21, CEBPA, CEBPE, CELSR2, CENPF, CENPO, CENPU, CENPV, CENPW, CEP250, CEP43, CEP57L1, CEP72, CEP85L, CERS2, CETP, CFAP299, CFAP43, CFAP44, CFB, CFH, CFHR1, CFHR4, CFHR5, CFI, CFL1, CHD7, CHD9, CHDH, CHEK2, CHMP4C, CHRM3, CHRNA3, CHRNA4, CHRNA5, CHRNA9, CHRNB3, CHRNB4, CHRNG, CHST12, CHST8, CHST9, CIITA, CIMAP1A, CIMAP1B, CKS1B, CLC, CLDN11, CLDN24, CLEC16A, CLEC2D, CLIC5, CLN3, CLN6, CLNK, CLPTM1L, CLU, CMC1, CMIP, CMTM8, CNDP2, CNIH2, CNKSR3, CNNM2, CNNM4, CNPY1, CNTLN, CNTN4, CNTN5, COBL, COG6, COL10A1, COL11A1, COL25A1, COL27A1, COL4A1, COL4A2, COL6A3, COL8A1, COLEC10, COLEC12, COPB2, CORO2B, COX11, COX18, COX7B2, CPAMD8, CPEB1, CPEB4, CPNE4, CPQ, CPS1, CPT2, CR1, CR2, CRACDL, CRB1, CRBN, CRCT1, CREB5, CREBL2, CREM, CRHR1, CROCC, CRP, CRYGC, CSF1, CSF2, CSF2RB, CSGALNACT1, CSMD1, CSMD2, CSNK1A1, CSNK1G3, CTBP2, CTCFL, CTDP1, CTLA4, CTNNA2, CTNNA3, CTRB1, CTRB2, CTSB, CTSF, CTSH, CTSK, CUEDC2, CUL2, CUX2, CWC22, CXCL12, CXCR1, CXCR2, CXCR4, CXCR5, CXXC1, CYCS, CYLC2, CYLD, CYP17A1, CYP1A1, CYP1A2, CYP21A2, CYP24A1, CYP26A1, CYP27B1, CYP27C1, CYP2A6, CYP2C19, CYS1, DAB2, DAB2IP, DAP, DAPK3, DBP, DCAF6, DCBLD1, DCBLD2, DCD, DCDC1, DCDC2C, DCHS2, DCLK2, DCLRE1B, DCPH1, DCST1, DCST2, DCSTAMP, DDA1, DDAH1, DDC, DDHD1, DDR1, DDX1, DDX23, DDX39B, DDX52, DDX6, DEMA1, DENND1A, DENND1B, DGKA, DGKB, DGKD, DGKG, DGKH, DGKI, DGKQ, DGUOK, DHRS7, DHX35, DIO1, DIO2, DIO3, DIPK1A, DISC1, DKKL1, DLD, DLK1, DLL1, DLX1, DLX2, DMAC2, DMP1, DMRT1, DMRT3, DMRTA1, DNAH1, DNAH11, DNAH2, DNAH5, DNAJC1, DNAJC27, DNAJC5, DNM1, DNMT3A, DOK6, DOT1L, DPF1, DPM3, DPP10, DPP3, DPP6, DPYD, DRAM1, DSC1, DSEL, DSG1, DSPP, DSTN, DTNB, DTYMK, DUSP14, DUSP22, DXO, DYM, DYNLRB2, DYNLT2, EBF1, EBF2, ECEL1, ECHDC1, EDAR, EDC4, EDIL3, EDN3, EDNRA, EEF1A2, EEFSEC, EFEMP1, EFNA1, EFNA3, EFNA4, EFR3B, EGFL8, EGLN2, EGR2, EHBP1, EIF2S2, EIF3C, EIF4B, EIF5B, ELL, ELMO1, ELOVL5, EMID1, EML6, EMP1, EMSY, EN2, ENOX1, ENTPD6, ENTR1, EOMES, EP300, EPAS1, EPB41L2, EPHA1, EPN1, EPS15, EPS15L1, EPS8L3, ERAP1, ERAP2, ERBB3, ERBB4, ERCC4, ERICH1, ERO1A, ERRFI1, ESR1, ESRRA, ESRRB, ESRRG, ESYT1, ETAA1, ETS1, ETV5, EVI5, EWSR1, EXOC2, EXOC3, EXOC3L4, EXOC4, EXOC5, EXOC6, EXTL2, EYS, F3, FABP12, FABP3, FABP4, FABP5, FADS1, FAH, FAM107A, FAM120B, FAM13A, FAM167A, FAM174A, FAM204A, FAM47E, FANCL, FAP, FARP1, FARP2, FARS2, FAS, FASLG, FAT1, FAT3, FBH1, FBN1, FBN2, FBXL15, FBXL17, FBXL19, FBXL20, FBXO11, FBXO48, FBXO5, FBXO8, FCGR2A, FCGR2B, FCGR2C, FCHSD2, FCRL3, FDFT1, FEM1B, FER1L5, FERMT2, FES, FEZ1, FGF10, FGF12, FGF19, FGF21, FGF23, FGF3, FGF4, FGF6, FGFR2, FGFR3, FGG, FHAD1, FHL5, FIGNL1, FILIP1L, FITM2, FKBPL, FKRP, FLACC1, FLAD1, FLG, FLG2, FLI1, FLT1, FMN1, FMN2, FN1, FNDC1, FNDC11, FOSL2, FOXD1, FOXE1, FOXF1, FOXF2, FOXL1, FOXO3, FOXO6, FOXP1, FOXP2, FOXP4, FOXQ1, FRG1, FRK, FRMD4A, FRMD4B, FSCN3, FSHR, FSTL4, FTCDNL1, FTO, FURIN, FUT1, FUT2, FUT9, FXR1, G6PC2, GAB1, GAB2, GABBR1, GAK, GAL3ST3, GALC, GALNT17, GALNT18, GALNT2, GALR1, GARNL3, GART, GAS2L3, GATA3, GATA5, GATD3, GBA1, GCC1, GCH1, GCK, GCKR, GDF7, GDI2, GEMIN4, GGCX, GGT5, GHR, GIP, GIPC2, GIPR, GJA1, GJD2, GKN1, GKN2, GLB1, GLI2, GLI3, GLIS3, GLOD4, GLRX3, GLT6D1, GLT8D1, GLYCTK, GMEB2, GMPPB, GMPR, GNA12, GNAS, GNAT2, GNGT2, GNL3, GNPDA2, GNPNAT1, GOLGA8B, GOT1, GP2, GPATCH2L, GPC6, GPD1L, GPR137C, GPR139, GPR179, GPR19, GPR20, GPR26, GPR35, GPR45, GPR65, GPRC5B, GPRC6A, GPRIN3, GPSM3, GPX1, GPX4, GRAMD1B, GRB10, GRB14, GREB1, GREM1, GRHL1, GRHL3, GRIA4, GRIK1, GRIK4, GRIN2A, GRIN2B, GRK5, GRM5, GRM7, GSDMA, GSDMB, GSDMC, GTF2A1L, GUCY1A1, GYPA, GZMB, H2AC11, H2BC11, HABP2, HACE1, HAPLN1, HAUS1, HBB, HBS1L, HCN1, HDAC9, HDGFL1, HDLBP, HECTD4, HELZ2, HEMGN, HERC2, HERPUD1, HFE, HHAT, HHEX, HHIP, HHIPL1, HIC2, HIF1AN, HIGD1C, HIP1, HIVEP1, HLA-A, HLA-B, HLA-C, HLA-DOA, HLA-DOB, HLA-DPA1, HLA-DPB1, HLA-DQA1, HLA-DQA2, HLA-DQB1, HLA-DQB2, HLA-DRA, HLA-DRB1, HLA-DRB5, HLA-F, HLA-G, HMG20A, HMGA2, HNF1A, HNF1B, HNF4A, HNF4G, HNRNPF, HOXA13, HOXB13, HOXB5, HOXD1, HOXD3, HPSE2, HRH3, HRK, HS3ST2, HS3ST3A1, HS6ST3, HSD17B12, HSPA6, HTR1B, HTRA1, HUNK, HYCC1, HYKK, IBSP, IBTK, ICAM1, ICAM3, ICOS, ICOSLG, ID4, IDE, IER3, IER3IP1, IFIH1, IFNAR1, IFNAR2, IFNG, IFNGR2, IFNK, IFNLR1, IFT88, IGF1, IGF2, IGF2BP1, IGF2BP2, IGFBP1, IGFBP2, IGFBP3, IGFBP7, IKZF1, IKZF3, IKZF4, IL10, IL10RB, IL12A, IL12B, IL12RB2, IL13, IL17D, IL17REL, IL18R1, IL18RAP, IL19, IL1R1, IL1R2, IL1RAP, IL2, IL20RA, IL21, IL22, IL22RA2, IL23A, IL23R, IL25, IL26, IL27, IL2RA, IL2RB, IL3, IL31RA, IL33, IL33R, IL36R, IL6R, IL6ST, IL7, IL7R, ILDR1, ILF2, IMPA1, IMPG1, INA, INAVA, INHBA, INHBB, INMT, INO80D, INPP4B, INPP5D, INPP5E, INS, INSL4, INSL6, INSR, INTS10, IPMK, IRAG1, IREB2, IRF1, IRF4, IRF5, IRF6, IRF8, IRGM, IRS1, IRX1, IRX2, IRX4, ISM1, ISX, ISYNA1, ITGA11, ITGA4, ITGA6, ITGA8, ITGAE, ITGAL, ITGAM, ITGAX, ITGB6, ITIH1, ITIH3, ITIH4, ITLN1, ITPK1, ITPR1, ITPR2, ITPR3, IYD, IZUMO1, JAK2, JAZF1, JCAD, JDP2, JRKL, KANK1, KANSL1, KBTBD8, KCNA1, KCNA3, KCNA5, KCNB2, KCNE2, KCNE4, KCNG2, KCNH5, KCNH7, KCNJ11, KCNJ2, KCNK10, KCNK16, KCNK17, KCNK5, KCNMA1, KCNMB2, KCNN2, KCNN3, KCNN4, KCNQ1, KCNQ5, KCNS3, KCNT2, KCNV2, KCP, KCTD15, KIAA0513, KIAA1217, KIF11, KIF12, KIF1B, KIF21B, KIF3A, KIF5A, KIFAP3, KLC2, KLF10, KLF11, KLF12, KLF14, KLF4, KLF5, KLF6, KLK2, KLK3, KLRC4, KPNA7, KPNB1, KRT78, KRT8, KRT85, KSR1, KSR2, LACC1, LAMA1, LAMA2, LAMA3, LAMA5, LAMB1, LAMC2, LAMP3, LARGE1, LARP4B, LAT, LCE3A, LCE3D, LCE3E, LCOR, LDAH, LDLR, LEF1, LEMD2, LENEP, LEPR, LEPROTL1, LGALS9, LGR5, LGR6, LHCGR, LHFPL3, LIF, LILRA3, LIME1, LIN28B, LINGO2, LIPA, LIPC, LIPT1, LMAN2L, LMO1, LMO7, LMTK2, LONRF2, LOXL1, LPA, LPAR3, LPIN2, LPL, LPP, LRAT, LRATD1, LRATD2, LRFN4, LRIG1, LRP1, LRP12, LRRC18, LRRC32, LRRC3C, LRRC4C, LRRK2, LRRN1, LRRN2, LRTM1, LSM1, LSM6, LSP1, LST1, LTA, LTB, LTBR, LTF, LTO1, LUZP2, LY75, LYG1, LYG2, LYPD5, LYPLAL1, LYSMD4, LYZL2, LZTS1, MACIR, MACROD2, MACROH2A1, MAD1L1, MAF, MAGI2, MALT1, MAML2, MAMSTR, MAN2A2, MANBA, MAP1B, MAP1LC3B2, MAP2K5, MAP3K1, MAP3K14, MAP3K7, MAP3K9, MAPK1, MAPKAPK2, MAPT, MARCHF1, MARCHF4, MARK1, MAST4, MATN1, MBD1, MBIP, MBL2, MBP, MC1R, MC4R, MCCC1, MCCD1, MCF2L, MCL1, MCTP2, MCUB, MCUR1, MDFI, MDFIC, MDM4, MECOM, MED24, MED30, MEF2D, MEIS1, MEPE, MERTK, METAP1D, METTL1, METTL4, MGAT4A, MIA, MIA3, MICA, MICB, MINDY4, MIPEP, MIS18A, MITD1, MLANA, MLLT10, MLN, MLPH, MLX, MMADHC, MMEL1, MMP10, MMP12, MMP16, MMP17, MMP20, MMP24, MMP27, MMP3, MMP7, MMP8, MMRN1, MOAP1, MOB3B, MOBP, MOG, MORF4L1, MORN2, MOV10, MPC2, MPDU1, MPHOSPH9, MPPED2, MPV17L2, MRAS, MREG, MRGPRE, MRM2, MRM3, MRPL11, MRPL14, MRPL30, MRPL37, MRPL45, MRPS22, MRPS23, MRPS30, MRPS6, MRPS9, MRTFA, MS4A4A, MS4A4E, MS4A6A, MSC, MSH5, MSI2, MSMB, MSRA, MST1, MSX1, MTAP, MTDH, MTF1, MTG2, MTHFD1L, MTMR3, MTMR7, MTNR1A, MTNR1B, MTRF1L, MUC1, MUC15, MUC19, MUC21, MUC22, MUS81, MUSTN1, MX2, MYB, MYC, MYEOV, MYH14, MYH3, MYH9, MYL2, MYLIP, MYNN, MYO10, MYO16, MYO1D, MYRIP, MYT1L, N4BP2L1, N4BP2L2, NAA25, NAA50, NAALADL2, NAB1, NAT1, NAT2, NAXE, NBPF14, NCAM2, NCAN, NCBP1, NCF4, NCKAP5, NCOA1, NCOA5, NCR3, NDFIP1, NDFIP2, NEBL, NECTIN2, NEDD4, NEGR1, NEK4, NELFE, NELL1, NFASC, NFIA, NFIB, NFKB1, NFKBIA, NFKBIE, NFKBIL1, NFKBIZ, NGF, NGFR, NINJ1, NINJ2, NISCH, NKAIN1, NKAIN2, NKAPL, NKD1, NKX2-1, NKX2-3, NKX3-1, NLRP1, NLRP10, NLRP11, NLRP9, NMRK2, NNMT, NOA1, NOBOX, NOD2, NOG, NOS2, NOTCH2, NOTCH4, NOX3, NOX4, NPAS2, NPAS3, NPAS4, NPC1, NPHP3, NPR3, NR1H3, NR1H4, NR2F2, NR3C1, NR4A3, NR5A2, NRBP1, NRG1, NRGN, NRIP1, NRP1, NRP2, NRXN3, NSD1, NSD3, NSF, NT5C1A, NT5C1B, NT5C2, NT5DC1, NT5DC2, NT5DC3, NTM, NTN4, NTN5, NTNG2, NUCKS1, NUCLEOLIN, NUDT1, NUDT19, NUMBL, NUP205, NUPR1, NXN, NXPE1, NXPE4, NXPH1, NYAP2, OAS1, OAS3, OASL, OLFM4, OLIG3, OPA1, OPTN, OR10A3, OR12D2, OR12D3, OR13C3, OR13C8, OR1D2, OR1G1, OR2C3, OR4A15, OR4C3, OR4S1, OR51F1, OR51V1, OR52D1, OR5AL1, OR8U8, ORM1, ORMDL3, OSBPL1A, OSBPL2, OSGIN2, OSR1, OTUD1, OTUD3, OTX1, OVOL1, P2RY2, P4HA2, PA2G4, PACS1, PADI4, PAH, PALB2, PALD1, PALM2AKAP2, PAM, PAPOLG, PAPPA, PARD3, PARD3B, PARK7, PARP1, PARP8, PAX2, PAX4, PAX5, PAX9, PBRM1, PBX2, PBXIP1, PC, PCBD1, PCCA, PCDH1, PCDH18, PCDH20, PCDH7, PCDH9, PCF11, PCK1, PCMTD1, PCNX1, PCNX2, PCSK9, PDCD5, PDE10A, PDE1C, PDE2A, PDE4A, PDE4B, PDE4D, PDE7B, PDE8B, PDGFB, PDGFD, PDHX, PDLIM4, PDLIM5, PDZD2, PECAM1, PECR, PELI1, PELI3, PEMT, PEPD, PER3, PEX10, PEX13, PEX14, PEX5L, PFDN4, PFKL, PFKP, PGD, PGM1, PHACTR1, PHB1, PHF10, PHF19, PHF20, PHF7, PHLDB1, PHOSPHO1, PHRF1, PHTF1, PHTF2, PIAS1, PICALM, PIEZO2, PIGL, PIGQ, PIGU, PIK3C2A, PIK3C2B, PIK3CG, PIM3, PINX1, PIP4K2C, PITPNB, PITX2, PKD2, PKIA, PKNOX2, PKP1, PLA2G12A, PLA2G2E, PLA2G4A, PLA2G6, PLA2R1, PLCB2, PLCE1, PLCH2, PLCL1, PLCL2, PLD4, PLEK, PLEKHA1, PLEKHA6, PLEKHA7, PLEKHG1, PLPP3, PLS1, PLSCR5, PM20D1, PMAIP1, PMEL, PML, PMP2, PMVK, PNMT, PNPT1, POC5, POGLUT1, POLQ, POLR1H, POLR2B, POLR3B, POM121L2, POMC, POSTN, POU2AF1, POU3F1, POU4F3, POU5F1B, PPARG, PPDPF, PPM1A, PPM1F, PPM1G, PPM1L, PPM1M, PPP1R14A, PPP1R15B, PPP1R37, PPP1R3B, PPP2R2B, PPP2R5C, PPP4R3B, PPP5C, PPT2, PRAC1, PRC1, PRDM1, PRDM15, PRDM16, PRDX5, PREP, PRF1, PRG2, PRG3, PRKAA1, PRKCB, PRKCD, PRKCH, PRKCQ, PRKD2, PRKG1, PRKN, PRL, PRLHR, PRM1, PRM2, PRM3, PRMT6, PRND, PRNP, PROCR, PROM1, PRORP, PRPF6, PRPH, PRR14, PRRC2A, PRRC2C, PRRT1, PRSS1, PRSS16, PRSS2, PRSS3, PRSS53, PRSS56, PRXL2B, PSCA, PSD, PSD3, PSMA1, PSMA4, PSMA6, PSMB1, PSMB10, PSMB9, PSMC6, PSMD6, PSMG1, PSMG2, PSORS1C1, PSORS1C2, PSRC1, PSTK, PTBP2, PTER, PTGER4, PTGES3, PTGFR, PTHLH, PTK6, PTPN11, PTPN13, PTPN2, PTPN22, PTPN7, PTPRD, PTPRG, PTPRJ, PTPRK, PTPRR, PTPRU, PTRHD1, PTTG1, PUM3, PUS10, PVR, PXK, PYDC2, PYGL, PYGO2, PYHIN1, R3HDML, RAB1B, RAB29, RAB30, RAB32, RAB3C, RAB40C, RAB4B, RAB5B, RABEP2, RABGAP1L, RAC2, RAD23B, RAD51B, RAI1, RALY, RAN, RANBP6, RANBP9, RAP1A, RARB, RASA1, RASD1, RASGEF1A, RASGEF1B, RASGRF1, RASGRP1, RASGRP3, RASIP1, RASSF6, RBBP8, RBBP8NL, RBFOX1, RBM14, RBM17, RBM38, RBM4, RBM43, RBM45, RBM4B, RBMS1, RBMS3, RBPJ, RBX1, RCBTB1, RCE1, RDH10, RDH14, RDH16, RDH5, REEP5, REL, RELN, RERE, REST, REV1, REV3L, REXO2, RFC3, RFPL4A, RFT1, RFTN1, RFTN2, RFX6, RFX7, RGCC, RGL1, RGPD4, RGS1, RGS14, RGS17, RGS18, RGS21, RGS6, RGS9BP, RHBDD3, RHOB, RHOH, RHOU, RIC8A, RIF1, RIN1, RIN3, RIPK2, RIT2, RMI2, RMND1, RNASE2, RNASEL, RNASET2, RND1, RND3, RNF114, RNF144A, RNF144B, RNF146, RNF181, RNF182, RNF186, RNF39, RNF5, RNFT2, RNLS, RORA, RORB, ROS1, RP1, RPGRIP1L, RPH3AL, RPL18, RPL27A, RPL41, RPL5, RPL6, RPL7, RPLP1, RPS21, RPS26, RPS6KA4, RPS6KB1, RPTOR, RRAS2, RRBP1, RREB1, RRM2, RSBN1, RSPO3, RSU1, RTEL1, RTKN2, RTL1, RTN4, RTN4RL2, RUNX1, RUNX3, RYBP, RYR2, SACK1E, SACK1F, SACS, SAE1, SAG, SALL3, SAMD10, SAMD12, SAMD5, SANBR, SASH1, SATB2, SBNO2, SBSPON, SCAMP3, SCARA3, SCARB1, SCARB2, SCHIP1, SCN10A, SCN11A, SCN1A, SCN3B, SCN7A, SCNN1A, SCO1, SCO2, SCPEP1, SCYL2, SDC4, SDCCAG8, SDHAF4, SDK2, SEC11C, SEC16A, SEC16B, SELL, SEMA3G, SEMA4F, SEMA5B, SEMA6A, SEMA6D, SERBP1, SERINC2, SERINC3, SERP2, SESN1, SESN3, SESTD1, SETDB1, SEZ6L, SEZ6L2, SF3B2, SFMBT1, SFMBT2, SFPQ, SFXN2, SGCD, SGCG, SH2B1, SH2B3, SH3GL2, SHC1, SHISA6, SHTN1, SIAE, SIDT1, SIRPG, SIRT3, SIX1, SIX6, SKA1, SKAP1, SKAP2, SKIC2, SKIDA1, SKIL, SKOR1, SLA, SLAIN2, SLAMF6, SLBP, SLC10A2, SLC10A4, SLC10A5, SLC11A1, SLC14A1, SLC15A2, SLC15A4, SLC16A8, SLC17A1, SLC17A3, SLC17A4, SLC17A8, SLC1A1, SLC1A2, SLC1A5, SLC1A7, SLC22A1, SLC22A2, SLC22A23, SLC22A3, SLC22A4, SLC22A5, SLC24A2, SLC25A21, SLC25A33, SLC25A46, SLC26A3, SLC26A7, SLC28A1, SLC29A2, SLC29A3, SLC2A13, SLC2A4RG, SLC2A9, SLC30A7, SLC30A8, SLC35D1, SLC35F4, SLC39A11, SLC39A12, SLC39A8, SLC41A1, SLC43A3, SLC44A3, SLC45A2, SLC45A3, SLC45A4, SLC4A7, SLC50A1, SLC5A3, SLC68A1, SLC6A15, SLC7A10, SLC8A1, SLC9A3, SLC9A4, SLC9A8, SLCO3A1, SLCO6A1, SLK, SMAD3, SMAD7, SMARCA4, SMARCE1, SMG6, SMG9, SMIM19, SMIM20, SMIM3, SMIM43, SMOX, SMURF1, SMYD3, SNAI1, SNAPC4, SNCA, SND1, SNF8, SNRNP40, SNTB1, SNX16, SNX19, SNX20, SNX24, SNX32, SNX7, SNX8, SOCS1, SOCS6, SOCS7, SOD1, SOD2, SOD3, SORBS1, SORCS1, SORL1, SORT1, SOX15, SOX17, SOX4, SOX5, SOX8, SOX9, SP110, SP140, SP8, SPA17, SPATA2, SPATA31F1, SPCS1, SPEF2, SPHK2, SPIB, SPICE1, SPMIP7, SPON1, SPOP, SPP1, SPP2, SPPL2C, SPRED1, SPRED2, SPRY2, SPSB1, SPSB4, SPTBN1, SPTBN2, SQOR, SRBD1, SREBF1, SRMS, SRR, SSBP4, SSPN, SSTR3, SSTR5, SSX2IP, ST18, ST3GAL4, ST6GAL1, ST6GALNAC3, STAB1, STARD13, STAT2, STAT3, STAT4, STBD1, STC1, STC2, STIMATE, STK10, STK25, STK36, STMN2, STMN3, STN1, STOX1, STRN4, STT3A, STX17, STX18, STXBP4, STYX, SUFU, SUGCT, SUOX, SUPT3H, SUSD2, SUV39H2, SV2C, SVEP1, SYK, SYN2, SYN3, SYNE1, SYNRG, SYS1, SYT12, SYT4, TAAR6, TAB1, TAB2, TACC3, TADA2A, TAF1B, TAFA5, TAGAP, TANK, TBC1D1, TBC1D3, TBC1D3F, TBC1D7, TBC1D8, TBCE, TBKBP1, TBL1XR1, TBP, TBX21, TBX3, TBX5, TBXAS1, TCERG1, TCERG1L, TCF21, TCF4, TCF7, TCF7L2, TCP11L2, TDRD9, TDRP, TEC, TECRL, TEF, TENM2, TENM4, TENT5A, TERF1, TERT, TET2, TET3, TEX47, TF, TFAM, TFAP2B, TFCP2L1, TFEB, TFF1, TFF2, TFPI, TFRC, TG, TGFB1, TGFBR1, TGFBR2, TGFBR3, TGM5, TH, THADA, THAP4, THEMIS, THOC1, THSD7A, TIAM1, TICAM1, TIGAR, TIMMDC1, TIMP3, TIPARP, TJP2, TLCD3A, TLE4, TLL1, TLL2, TLR4, TLR9, TMC2, TMCO1, TMCO5A, TMEM106B, TMEM108, TMEM123, TMEM129, TMEM151A, TMEM161B, TMEM163, TMEM17, TMEM174, TMEM175, TMEM18, TMEM182, TMEM232, TMEM258, TMEM268, TMEM39A, TMEM45B, TMEM50B, TMEM51, TMEM68, TMOD1, TMX3, TNF, TNFAIP2, TNFAIP3, TNFAIP6, TNFRSF10A, TNFRSF11A, TNFRSF11B, TNFRSF14, TNFRSF19, TNFRSF1A, TNFRSF21, TNFRSF6B, TNFRSF9, TNFSF11, TNFSF13, TNFSF14, TNFSF15, TNFSF18, TNFSF4, TNFSF8, TNIP1, TNKS, TNNC1, TNNI3K, TNNT3, TNP1, TNP2, TNPO3, TNRC6B, TNS2, TNXB, TOB2, TOMM40, TOP6BL, TOX, TOX2, TOX3, TP53INP1, TP63, TPD52L2, TPPP, TRA, TRAF1, TRAF3IP2, TRAFD1, TRAM1L1, TRANK1, TREH, TRIB1, TRIB2, TRIM26, TRIM32, TRIM66, TRIM8, TRMO, TRMT9B, TRPC4, TRPM8, TSBP1, TSC1, TSGA10, TSHR, TSLP, TSPAN18, TSPAN2, TSPAN32, TSPAN33, TSPAN8, TSPYL5, TSTD2, TTC28, TTC29, TTC32, TTC34, TTLL4, TTLL7, TTYH3, TUBA1C, TWF2, TWIST1, TWSG1, TXK, TXNDC16, TXNDC9, TXNRD2, TYK2, TYR, UACA, UBA7, UBASH3A, UBD, UBE2D1, UBE2E3, UBE2L3, UBE2T, UBE2Z, UBE4B, UBLCP1, UBQLN3, UCKL1, UCN, UFL1, UGT3A1, ULBP3, ULK4, UMOD, UNC13A, UNC5B, UQCC1, USF3, USP12, USP25, USP31, USP34, USP38, USP40, USP44, UST, UTP25, VAMP3, VAMP5, VAMP8, VAT1L, VAV2, VAV3, VAX1, VCAM1, VDAC1, VEGFA, VEZT, VIL1, VIPR2, VLDLR, VPS13C, VPS26A, VPS53, VRK1, VRK2, VTI1A, VWA8, WAPL, WASL, WBP1L, WDFY4, WDR12, WDR27, WDR35, WDR82, WFS1, WHR1, WHRN, WNK1, WNT3, WNT4, WNT5A, WSB1, WSCD1, WWOX, XIRP2, XPA, XXYLT1, YAP1, YDJC, YIF1A, YKT6, ZBED3, ZBTB10, ZBTB17, ZBTB2, ZBTB20, ZBTB38, ZBTB40, ZBTB46, ZBTB7B, ZC3H10, ZC3H7B, ZC3HC1, ZCCHC17, ZDHHC21, ZDHHC24, ZDHHC6, ZEB2, ZFAND1, ZFAND3, ZFAND6, ZFHX3, ZFP36L1, ZFP36L2, ZFP64, ZFP90, ZFPM2, ZGPAT, ZHX2, ZIC2, ZMAT4, ZMIZ1, ZMYM4, ZNF142, ZNF184, ZNF230, ZNF248, ZNF283, ZNF300, ZNF365, ZNF385B, ZNF385D, ZNF433, ZNF438, ZNF490, ZNF512B, ZNF516, ZNF592, ZNF646, ZNF652, ZNF665, ZNF689, ZNF746, ZNF774, ZNF800, ZNF804A, ZNF804B, ZNF827, ZNF831, ZNF98, ZPBP, ZPBP2, ZPLD1, ZPR1, ZSWIM6, ZZZ3
Column: pcbi.1004259.s017.txt--gene_symbol

Paper: PMC4497619 (part 3 of 3)
